Paper: PMC4229412
Source: Rummagene, which extracts columns of genes from supplementary tables. Genes are given as human symbols even where the study used another organism, and not in the table's order.

Column: v1.xml-Table_2-a_Gene_s
Genes (10): ALDH5A1, ATP7B, DDC, GCDH, GCH1, GLDC, HPRT1, SLC16A2, SLC2A1, TSEN54

Column: v1.xml-Table_4-a_Gene_s
Genes (12): ALDH3A2, ARG1, COL4A1, GALC, GFAP, HESX1, L1CAM, PAFAH1B1, PNP, RNASET2, SUOX, WDR62

Column: v1.xml-Table_5-HSP_type; v1.xml-Table_5-Gene
Genes (12): ATL1, BSCL2, KIF5A, L1CAM, NIPA1, PLP1, REEP1, RTN2, SPAST, SPG11, SPG7, ZFYVE26

Column: v1.xml-Table_6-a_Gene_s
Genes (26): ARSA, ASPA, ATM, BTD, COQ8A, DMD, FH, GALT, GBA1, HEXA, HYCC1, L2HGDH, LAMA2, MECP2, MMD, MTTP, PAH, PDHA1, PHEX, PLA2G6, PMM2, POLR3A, SLC17A5, SLC19A3, TTPA, UBE3A
